Paper: PMC6718673 (part 2 of 2)
Source: Rummagene, which extracts columns of genes from supplementary tables. Genes are given as human symbols even where the study used another organism, and not in the table's order.

Column: 41467_2019_11797_MOESM27_ESM.xlsx-res21_sex_int_HT_sig-Unnamed_1
Caption: shown in Supplementary Table 10. The statistically significant DEGs are shown in Supplementary Data **23**  Supplementary Data 23
Genes (500): TTC9B, SLC6A20, TAGLN3, PLEKHA7, CRYM, LGI1, MLLT11, SP5, GSN, CDH10, REC8, VAMP2, CCDC90B, POU3F2, NAT9, ZNF257, AKR1C2, LRP1B, PPARA, LHFPL3, DDX60, PMP2, DLX5, ADAMTS16, LUM, EVC, TEAD1, CASP7, PRRT4, COL6A3, HRK, NKD1, SYT14, TRPM3, TERF2IP, TBC1D3L, DCTN3, AKR1C1, ST6GAL2, IQANK1, TSPAN33, DNAH9, LGI2, MCTP1, DDX3Y, HKDC1, GPX7, TRPC6, KCNJ6, LCLAT1, NTM, SLFN13, CARMIL3, SSTR2, E2F7, CCBE1, ZFP36L2, CD83, SLIT2, C6orf118, PPP1R1B, DAB1, BAMBI, UNC5A, CPNE6, MSN, NR4A3, ZNF354C, TLE3, SP9, ACCS, CHCHD2, PCGF5, TENM4, CRB2, IP6K2, ADRA2C, DENND2B, SST, GRB10, KIF26B, TEK, SLIT3, PSD, NTNG1, SPINK5, MKRN1, HES5, RASL11B, LMBR1L, ASCL1, GAD1, EFHD1, RASSF8, LHX2, SLC32A1, CNTNAP4, COL22A1, RGS12, C2orf72, EIF1AY, PJA1, LRRTM3, RBM20, NAV2, PBX3, XYLT1, PCDH10, BCAM, RIMS2, PTPRR, FOXO6, PCDHA6, GNG12, C22orf42, HMCN1, ZNF714, NKAIN2, ZNF266, CHL1, B3GAT2, SV2C, ITGA1, STOM, TSPAN18, PGCKA1, GRK5, EPHA4, CNRIP1, INA, POU3F4, IFITM2, CRABP1, ECEL1, BMP2, GRIP2, CNTLN, GREB1L, TMEM132C, CUEDC2, LDLRAD4, ULK4, HECW2, AFF1, CHN2, RPP25, HES1, FGF13, KCNQ3, ST8SIA5, SCGN, IL1RAPL2, FHAD1, SWAP70, TH, SVEP1, TOM1L1, C2CD5, PPEF1, TBX1, JDP2, MED12L, BCL2, NEO1, HEG1, VASN, ACTR1A, CDON, TUSC1, SPOCK3, ZNF804A, UTY, RSPO1, TRAF3, PID1, CFAP45, SORCS1, PDE2A, HS3ST3B1, NKAIN4, ZBTB18, GPR12, MEIS1, LAMP5, BCS1L, OLIG2, GXYLT2, NEURL1B, CELSR1, XPR1, AJAP1, SPAG1, TXNIP, MYO5B, IGFBP5, CDHR3, PLCXD3, SCUBE2, NFIX, ARL4C, FGF9, SH3RF3, LMO7, IGFBP4, RET, CCDC88C, SCARB1, PACSIN1, RIC3, SCARA3, KIRREL3, RPS4Y1, STC1, MPPED2, KIAA1671, RBM47, STMN4, AFF2, TMEM131L, TSTD1, RREB1, B3GALNT1, SYAP1, CHGA, RNF44, PPP1R16B, ARHGAP22, KNDC1, THSD7A, OLIG1, ITSN1, CACHD1, GNG3, CLXN, EPHA3, GAS7, TAFA5, CD200, LRRC4, DIPK2A, C1QL3, GDI1, SULF2, NFATC1, OLFM3, SEC11C, PDE1C, KITLG, SOX1, CFAP91, APCDD1, LYNX1, TRAPPC2, TAFA2, ARPIN, NCKAP5, ZNRF3, CABP7, TNFRSF11B, FLRT2, SMDT1, MAST4, IQSEC2, SLC7A8, SCN1A, SHISA6, KIAA1217, AXIN2, PTER, SH3GL2, PCDHB5, C1RL, CDH9, PROM1, FLRT1, ERC1, WNT5A, UACA, CXXC4, GRIA4, ADAMTS2, IL17RD, CACNA1E, PPFIA4, IQCE, PDE5A, PRTG, KCNG1, PKHD1L1, VWC2L, FYB2, PHYHIP, TCIM, KDM5D, PTGIS, FAT4, MST1, NSUN7, DDIT4L, MAPK15, DIO3, CTTNBP2, PTPRN2, TOX, NPRL2, NPIPA5, ETV1, DAAM2, INSM1, LUZP2, MDGA1, CPLX2, TPBG, SETD7, HLCS, DNAH7, ABCC5, NECAB1, SLC15A4, RSPO2, NYNRIN, TRMT2B, CD9, CLDN5, PTGR1, BRINP2, GAD2, NLGN4Y, NRXN3, PLXDC2, BMP6, ADARB2, CELF4, SAMD15, PSD3, RIMS1, DNAJC15, FTL, DLX6, C11orf96, NYAP2, TMEM132E, FRY, H6PD, SLC24A2, FOXJ1, FSTL4, KLF4, PEAK1, RAPGEF4, WNT7A, NOTCH2, FZD8, SAMD5, SEMA4D, ANKRD44, TFAP2E, NXPH1, FRMD3, ADGRA1, BTN2A2, BTBD3, GSE1, GAREM1, ALPK1, FREM1, ACSS3, EMILIN3, ZFPM2, PCDHGB4, PLAT, EMP2, F5, AKT3, PRKG1, WNT8B, ARMC3, ZNF676, RSPO3, PBX1, CNTN4, CBLN1, ZNF98, WNT2B, ALMS1, KLHDC7A, SLC17A7, MAF, GDAP1L1, MOCOS, ATP10A, DLL3, WDR72, COL9A2, GALNT12, H2BC21, FAM124A, PRSS12, WWC1, TRIB2, DDN, ELFN2, GREM1, MYC, TSC22D3, LMO1, AHR, KCNH3, NSG1, HAGHL, TSHZ2, SPOCK2, HECW1, SFRP1, SHISA9, COL8A2, TRAM2, MYO1B, ADGRV1, CKB, USP9Y, TRIM47, ACOT2, SAXO6, GRM4, ST8SIA4, PRND, DOK6, ATL3, ABHD2, STON1, IGDCC3, KIF24, TBCC, ZNF208, TEX15, SOX8, ENOX1, CFAP47, DMD, AR, PCSK6, HLA-B, CDH11, HYDIN, ZBED1, DSCAML1, PGGHG, ATXN7L2, PARP14, CPS1, DLX1, ETFB, RASSF9, SEL1L3, GRAMD1B, GRM8, ABLIM1, DLX2, GSX2, LRRN3, MOXD1, SNCB, KCNH7, HEPH, SPIRE1, STON2, RNF182, BRINP1, B3GALT5, CRYAB, GMNC, FAM78B, CHRM3, FAM222A, PDPR, COL4A5, EFR3B, FUCA2, TP73, IL1R1, LDLRAD3, PHYHIPL, CDS1, RSPH3, HMX1, AFF3, BGN, BMP3, RGS2, MYO5C, RAPGEF5, DOCK1, ZFX, RORA, DRP2, NHLH2, CYRIA, EML1, NDRG4

Column: 41467_2019_11797_MOESM25_ESM.xlsx-DEGs_25_Hoffman_NPC-Unnamed_0; 41467_2019_11797_MOESM25_ESM.xlsx-DEGs_25_Hoffman_NPC-GeneSymbol
Caption: Supplementary Data 21
Genes (68): CFAP45, AQP5, CRH, ZNF729, ANO5, FOXG1, MPV17L, STXBP6, TBL1Y, PCDHGA3, MECOM, MYOZ2, ZNF311, FAM47E, VWDE, CFAP52, ITGB4, TRIM48, PLEKHG3, CABP1, NAALAD2, SLC39A4, CA12, CDCP1, FBXO43, GOLGA6L9, CAPG, NPY2R, PI15, FMN1, SPOCK2, GPNMB, TMEM92, TSPO, ARHGAP6, BRINP2, DSC2, CFAP90, HEPHL1, STPG1, IL1R1, ARHGAP29, ZNF630, SCN7A, CD34, RGPD8, DSC1, DDX3Y, NR2E1, TAFA4, FAM81B, KHDRBS2, CAPN8, SCN1B, TBXA2R, NSUN7, AQP2, KRT16, SOWAHD, CCDC170, B3GALNT1, RHPN2, ZMYND10, RORB, POU5F1B, OTX1, PTPN5, KSR2

Column: 41467_2019_11797_MOESM28_ESM.xlsx-res24_sex_int_ST_sig-Interaction_term_gender_type_added_in_the_statistical_model_type_ST_HT_or_control
Caption: Supplementary Data 24
Genes (89): IGDCC3, PCDHGB7, PPP1R16B, SLC24A2, PCSK6, UTY, EIF1AY, CARMIL1, TFPI, RPP25, HS3ST3B1, GSE1, BAALC, USP9Y, TAGLN3, CNTN4, SCGN, ACCS, GREM1, ETV1, SPOCK2, HS3ST3A1, COL22A1, LRRN3, EBF2, BRINP2, FOXO6, ADCY2, PRSS12, SHISA9, GRIK1, NXPH1, TSPYL5, BRINP1, TUSC1, GAD1, IRX2, ABCA1, HAS2, SLC15A4, KRT7, KCNH3, PRKAR1B, CHL1, PMP2, KDM5D, POU3F2, LUZP2, CDH10, FOXB1, GRM4, IRX5, DNAJC15, BARHL2, SPOCK3, RASGRP1, IL1RAPL2, NLGN4Y, ZNF257, SLC6A20, FGF13, DCDC1, RPS4Y1, ZNF676, SHISA6, NTM, ZNF804A, THRB, GRIA1, PCDHGB4, FAM78B, ST8SIA5, CPNE6, NR4A3, TACR1, KITLG, CTTNBP2, SPINK5, PTPRN2, MAFB, ST6GAL2, GAD2, MOXD1, GRAMD1B, CHGA, ZNF608, LRRTM3, DDX3Y, ADAMTS16

Column: 41467_2019_11797_MOESM28_ESM.xlsx-res24_sex_int_ST_sig-Unnamed_1
Caption: Supplementary Data 24
Genes (90): CNTN4, IRX2, NTM, PRKAR1B, PCDHGB7, TACR1, PCDHGB4, RASGRP1, ABCA1, SLC24A2, CHGA, NXPH1, SLC6A20, ZNF608, ST6GAL2, KRT7, FGF13, BARHL2, ETV1, ADAMTS16, RPS4Y1, BAALC, LRRN3, THRB, LRRTM3, CHL1, GRIA1, CDH10, SHISA6, CPNE6, FOXB1, SPINK5, SLC15A4, ZNF257, USP9Y, SPOCK3, GSE1, LUZP2, HS3ST3B1, GRAMD1B, TSPYL5, NLGN4Y, EBF2, ZNF804A, DNAJC15, COL22A1, FOXO6, ACCS, PTPRN2, TAGLN3, PPP1R16B, ZNF676, CARMIL1, SPOCK2, HS3ST3A1, IGDCC3, POU3F2, NR4A3, GRM4, GAD2, CTTNBP2, SCGN, PCSK6, MAFB, GREM1, DDX3Y, UTY, KDM5D, TFPI, SHISA9, BRINP1, ST8SIA5, DCDC1, PRSS12, MOXD1, IRX5, BRINP2, PMP2, GAD1, KCNH3, KITLG, ADCY2, CHN2, IL1RAPL2, EIF1AY, TUSC1, HAS2, FAM78B, RPP25, GRIK1

Column: 41467_2019_11797_MOESM9_ESM.xlsx-res25_withExpr_sig-Ensembl_ID
Caption: Supplementary Table 8 shows the comparisons of number of DEGs between datasets. Supplementary Data **15**  Supplementary Data 5
Genes (273): TSHZ1, FBLN7, OSBPL6, DRC11, NUDT19, ASPN, SLC17A7, ZNF391, PLCB1, NEUROD6, VAV3, TICAM1, CLDN5, TFAP2E, FOXP2, PDE1A, NFE2, NPTX1, ELAVL2, MCC, NKAIN4, NDST4, RIPPLY2, CXXC5, EMX1, PTPRN2, GLYCTK, LIFR, ESRRG, COL3A1, CECR2, BEX5, LMO2, C1RL, KLF8, PLPPR1, NUPR1, NOPCHAP1, CPNE6, PPP4R4, DSEL, KCTD16, PTGR3, IQGAP2, SVIP, FOXN4, MSN, HS3ST3A1, SYT17, NXPH4, NTS, OPCML, BHLHE22, PARM1, LYPD1, BOK, ADCY2, TSPYL5, PLEKHA7, CYSLTR2, ATP10A, PNCK, NEUROD1, DNAH5, CAP2, MAB21L1, GRIK1, ARFGEF3, FILIP1, VSTM2L, COMT, NRGN, POSTN, GBX2, UNC5B, GREM2, NHLH1, LRRC61, LHX2, IRX2, CDYL2, KLHL14, SIPA1L2, DRC10, MPV17L, CFAP46, MDGA1, STK17B, DCT, MECOM, ITPRIPL2, NTN1, LYNX1, IDUA, CRACDL, SHISA9, SPON2, CACNA2D1, TCEAL2, DNAJC15, DIRAS2, PAX6, BAALC, SP5, TFAP2C, SHISA2, SPATC1L, HS3ST3B1, IRX5, EYA4, PNMA3, LTBP1, SIAH3, UNC5D, MYORG, RBP1, ZNF703, SOX1, RGS11, RASAL3, LRRC55, LUM, PPARGC1B, PRDM16, SV2B, SHH, IGSF21, TTC34, EOMES, ERO1B, TRIB1, IGDCC3, KCTD15, TAGLN3, PAPPA2, TBX1, CNTNAP4, EBF2, SLC6A15, BMP3, THEM4, CFI, CPNE4, TSPAN2, TMEM178A, FAM78B, VSNL1, TCEAL5, SLC4A10, CABP7, COL6A3, BARHL2, SLC17A6, SEC14L6, PCP4, NTRK1, NKX2-1, HCN1, TGFA, INSRR, CLVS1, OLIG2, MN1, CBFA2T3, ADAMTS16, GLI1, ETV1, H1-0, HS3ST5, CNR1, S100A6, ME1, VAX1, HLA-C, KCNJ5, MGP, NPAS2, GRM1, NPNT, UNC5C, CCSAP, RGS4, FSTL5, CPLX2, GRIA1, ADAMTSL1, CFAP99, DCN, WASHC1, GJD2, IL1RAPL2, TMEM108, CDH20, TACR1, GABRG3, NRP2, IFI44L, KCNC2, DCDC1, EBF3, HLA-A, RASL11B, SLC26A1, ST6GALNAC3, GBX1, HS3ST1, RASGRP1, SST, SFT2D2, FAM149A, PLAT, LHX6, KHDRBS3, PGF, COL9A2, PEX5L, EHD2, ADAMTS9, TBR1, CREG2, UNCX, RAMP1, HTR2C, ZNF503, THSD4, CDK6, THRB, NTM, ZNF536, EPB41L4A, S100B, SAMD3, FAT3, TGFB1, SLC19A3, GPR37, TCEAL7, MYC, TCF7L2, LHX9, JHY, RGS14, PRKG2, EFNA1, CHST8, GUCY1A2, ACCS, PEG3, GPR4, C11orf87, HS3ST2, OLFM1, WNT7B, DISP3, VWA5B2, NDST3, DAB1, ELN, TMEM179, PCDHB15, ZDHHC2, FNDC5, MINAR1, HDC, ADORA2B, LRRTM3, TMEM163, FOXP1, ADCYAP1, LURAP1L, ANOS1, BTBD3, KLHDC8A

Column: 41467_2019_11797_MOESM9_ESM.xlsx-res25_withExpr_sig-HGNC_symbol
Caption: Supplementary Table 8 shows the comparisons of number of DEGs between datasets. Supplementary Data **15**  Supplementary Data 5
Genes (274): H1-0, IQGAP2, CFI, MN1, SLC19A3, PEG3, PNMA3, LIFR, CXXC5, DIRAS2, CPNE6, DRC10, TGFA, CBFA2T3, SV2B, GRIA1, ADAMTS16, ADCYAP1, LHX9, NKAIN4, OSBPL6, NOPCHAP1, HTR2C, ELN, MDGA1, THRB, KCNJ5, SST, PDE1A, COL9A2, ADAMTS9, VWA5B2, TAGLN3, CHST8, CYSLTR2, NUPR1, HCN1, NPAS2, PTGR3, BOK, EFNA1, TTC34, VSTM2L, EBF2, CABP7, UNC5D, SOX1, CCSAP, C11orf87, NDST3, CPNE4, NEUROD6, EMX1, SLC26A1, CNTNAP4, GREM2, PRDM16, TCF7L2, NRGN, COL6A3, TGFB1, OLFM1, FAT3, VAX1, RGS11, CNR1, LMO2, BHLHE22, TBX1, UNC5C, CDYL2, FILIP1, SLC17A7, OLIG2, SAMD3, STK17B, EYA4, MYC, PLEKHA7, NHLH1, EPB41L4A, ASPN, KHDRBS3, CLDN5, TMEM163, C1RL, TSPYL5, PNCK, LYNX1, NRP2, TMEM178A, POSTN, RAMP1, FOXP2, TCEAL7, KCTD15, NDST4, PPP4R4, KLHL14, SHH, ELAVL2, LURAP1L, GRIK1, IRX5, ITPRIPL2, GLYCTK, TFAP2E, CREG2, PAK6, TSPAN2, FSTL5, DSEL, DNAH5, TBR1, IFI44L, GBX2, NUDT19, RGS14, SP5, KLHDC8A, SLC4A10, PRKG2, MECOM, SIAH3, DAB1, CDH20, LHX2, IGDCC3, MGP, ESRRG, KCTD16, ADAMTSL1, IDUA, FBLN7, ZNF536, NPTX1, MCC, LUM, TCEAL5, CLVS1, BEX5, COL3A1, IGSF21, HLA-A, PCP4, ST6GALNAC3, PLCB1, KLF8, MAB21L1, HS3ST5, JHY, TICAM1, ZNF391, NTN1, INSRR, DRC11, CRACDL, GLI1, GRM1, SVIP, GBX1, DISP3, PEX5L, SPON2, NFE2, MYORG, CDK6, PTPRN2, HS3ST2, CACNA2D1, DCN, GPR37, WASHC1, CFAP99, ARFGEF3, BAALC, RGS4, ZNF703, HLA-C, FNDC5, NPNT, HS3ST1, THEM4, CAP2, TCEAL2, PCDHB15, FOXN4, SPATC1L, LYPD1, WNT7B, NTS, ADCY2, BTBD3, COMT, SHISA9, ATP10A, NTM, LRRC55, HS3ST3A1, FAM149A, PGF, SEC14L6, DNAJC15, NTRK1, ACCS, GUCY1A2, TRIB1, EHD2, NEUROD1, SLC17A6, HDC, OPCML, PLPPR1, VAV3, FAM78B, GABRG3, CECR2, IL1RAPL2, FOXP1, PAPPA2, PAX6, UNC5B, ADORA2B, ETV1, BARHL2, EOMES, TMEM108, SLC6A15, VSNL1, RASAL3, DCDC1, KCNC2, TACR1, MSN, CPLX2, GJD2, SYT17, SHISA2, RBP1, BMP3, TMEM179, PARM1, CFAP46, RASGRP1, RIPPLY2, TSHZ1, PPARGC1B, UNCX, LRRC61, S100A6, EBF3, NXPH4, LRRTM3, HS3ST3B1, DCT, SIPA1L2, NKX2-1, IRX2, ANOS1, LHX6, LTBP1, SFT2D2, ERO1B, TFAP2C, MPV17L, ME1, MINAR1, PLAT, ZDHHC2, ZNF503, RASL11B, THSD4, GPR4, S100B

Column: 41467_2019_11797_MOESM35_ESM.xlsx-19_DEPs_femaleSickTwin_vs_femal-GeneName
Caption: for which the corresponding protein differences were significant at p < 0.01 (Supplementary Data **31**)  Supplementary Data 31
Genes (41): EMC6, PFN2, GSTM4, TLK1, NSG2, CCDC97, C12orf43, TBC1D19, PMM1, OSBPL6, EPHA2, ERCC1, COL6A3, STIM1, SLC22A17, TEAD1, KIF2A, TMT1A, NOB1, AP5S1, COPS9, PSAP, PPP1R17, KRT7, GUF1, MVB12A, DPH6, H3-3A, EZH1, SIRT1, CAMK2G, ST3GAL2, RNF13, GFM2, CMC4, FGD1, KNOP1, SMARCA2, RNF167, PHF13, AUTS2

Column: 41467_2019_11797_MOESM35_ESM.xlsx-19_DEPs_femaleSickTwin_vs_femal-HGNC_symbol
Caption: for which the corresponding protein differences were significant at p < 0.01 (Supplementary Data **31**)  Supplementary Data 31
Genes (37): CCDC97, CAMK2G, DPH6, H3-3A, COPS9, NOB1, GSTM4, RNF167, COL6A3, AP5S1, SIRT1, PFN2, EZH1, OSBPL6, NSG2, SLC22A17, STIM1, GUF1, ERCC1, TBC1D19, KNOP1, GFM2, ST3GAL2, SMARCA2, KIF2A, MVB12A, EPHA2, RNF13, PSAP, TLK1, TEAD1, AUTS2, PHF13, C12orf43, PPP1R17, FGD1, TMT1A

Column: 41467_2019_11797_MOESM5_ESM.xlsx-data_frame_res21_sex_sig-Unnamed_0
Caption: 30 to 49 in healthy (unaffected, indicated as HT) twins and from 53 to **1**  Supplementary Data 1
Genes (239): LMAN1L, ITGB4, AMHR2, PRDM16, LY9, DENND1B, ECHDC2, DENND1C, ZBTB7A, FGD3, HVCN1, NTN1, CFAP52, FGGY, SCNN1B, DRC8, TRIM56, AKR7L, TNFSF14, CYP2S1, MYH11, GBX1, TICAM1, HLA-A, CST9L, MILR1, CABCOCO1, ZAN, SULT2B1, KCNQ3, LRAT, ZC3H12D, FOXO4, PTPRH, PKD1L2, FSIP2, TNRC6B, FEM1A, GUCY2D, TSPO, DISP3, MSMO1, PCP4, LYPD1, VWA5B1, CCZ1, NFIC, CACNG8, SOX1, HSF5, SFT2D2, BEX5, HSH2D, EXOC3L2, FAM149A, KLK5, CTSG, SVOPL, SV2B, RESP18, JHY, POU2F2, CLVS1, BEST2, PCDHB15, INSL3, TGM6, TMEM270, B3GNT3, RAPSN, FTH1, CREG2, SIGLEC11, CREB3L3, CCND2, FCGBP, STK17B, VSTM2L, PKIB, EPCIP, IDUA, KASH5, MEI1, BTNL8, MUC16, RNASET2, SYT17, LOXHD1, THSD4, ITGAL, CFAP99, LRRC71, TMEM163, DPEP2, ZNF296, A2ML1, RIT2, FCGRT, CNR1, DIRAS2, TMEM179, DNAH12, EFCAB8, NR2E3, LYPLA1, GDF3, EBF2, MMEL1, RDH8, RSPH1, RSPH6A, FAM186A, MRI1, AQP8, TCF23, HMGCR, TTC34, PECAM1, CETP, CLDN7, GRIN2B, SLC4A10, SHH, C1QL1, MYOM3, IDI1, RIMBP2, HAPLN2, TEKT1, RGS4, PGPEP1L, HLA-DMB, RASGRP1, PCSK1N, TCEAL2, HDC, ACSM5, INSRR, SP100, FSD2, USHBP1, PKD1L1, CCL28, MUC17, NPNT, PLEKHA2, FNDC5, CFAP46, SCML1, ASIP, KRT34, GSX1, OR7G3, WDR87, ANO1, OAS3, PRKG2, ANKRD12, TTLL6, ADAMTSL1, PLAAT3, ERN2, SLC5A5, CFAP77, NRG4, SIX3, CYP2B6, ADGRE3, ZSCAN5C, OTP, TRPC3, ITGAM, ATP6V0A4, TNC, LOC400499, GABPB2, GNA15, ANGPTL6, DYNLT5, SP110, RYR1, LHX6, NOPCHAP1, CLEC4M, HMCN2, GPR4, EPAS1, UPK1A, NWD1, SHISA2, RASGEF1B, CACNA2D1, C16orf96, SLC11A1, GBX2, SHISA4, RCN3, SLC28A1, SLC35G3, LCK, SPATA21, GRK1, IL12RB1, STXBP6, SPARCL1, ODAD1, RASAL3, PPP1R17, GJD2, FUT9, HPN, CYP27A1, SPAAR, ACP7, KANK3, NCMAP, NKX2-1, CFAP107, SLC17A6, MYO1F, LHFPL5, VAV1, RARA, SPMAP1, SACK1A, FOXP2, NKX6-2, TMPRSS12, CD70, PCDHGA10, CLEC10A, SYNE3, ANXA9, SCG5, RGS11, DAND5, PLPPR1, PRSS57, CELA3A

Column: 41467_2019_11797_MOESM5_ESM.xlsx-data_frame_res21_sex_sig-GeneSymbol
Caption: 30 to 49 in healthy (unaffected, indicated as HT) twins and from 53 to **1**  Supplementary Data 1
Genes (236): POU2F2, TMEM179, GUCY2D, UPK1A, OR7G3, LCK, SLC5A5, LHX6, PLPPR1, CLEC4M, SIX3, WDR87, DNAH12, KANK3, MMEL1, SLC4A10, CYP2S1, ANKRD12, GBX2, PCDHGA10, ACSM5, RSPH6A, HAPLN2, HPN, DPEP2, NWD1, SLC17A6, PGPEP1L, B3GNT3, PRSS57, PRDM16, BEST2, HSF5, CTSG, GPR4, IDI1, FSD2, HDC, TNFSF14, SCNN1B, SVOPL, HSH2D, EFCAB8, TCEAL2, TTC34, TRIM56, CFAP52, TTLL6, TGM6, HMCN2, RCN3, ODAD1, RGS4, MEI1, ITGB4, FCGRT, EBF2, NOPCHAP1, NFIC, HMGCR, SV2B, RIMBP2, CFAP107, ZAN, LRRC71, SACK1A, LRAT, RNASET2, LYPD1, CNR1, SP100, SLC28A1, DRC8, EPCIP, MUC16, IL12RB1, SHISA4, NPNT, BTNL8, STK17B, PKIB, ADAMTSL1, FOXO4, DENND1C, SOX1, FAM149A, FOXP2, ZNF296, ACP7, ZSCAN5C, JHY, MYOM3, STXBP6, CLVS1, TMEM270, FGD3, SULT2B1, TNRC6B, SHH, LMAN1L, ECHDC2, SPATA21, EPAS1, NCMAP, FGGY, PKD1L1, HVCN1, PPP1R17, DISP3, CREG2, RYR1, AKR7L, EXOC3L2, RASAL3, CACNA2D1, SIGLEC11, KRT34, FUT9, SPARCL1, DAND5, MYH11, NTN1, RESP18, PTPRH, SYT17, FEM1A, DIRAS2, GRK1, ITGAL, FCGBP, CFAP99, AMHR2, INSL3, PCDHB15, PRKG2, CCND2, CABCOCO1, VSTM2L, MUC17, LY9, PCSK1N, TMEM163, GNA15, SLC35G3, PKD1L2, ATP6V0A4, CST9L, NKX6-2, RIT2, DENND1B, CYP27A1, CETP, GRIN2B, ITGAM, ERN2, LYPLA1, MRI1, SP110, SCML1, RSPH1, IDUA, BEX5, RASGEF1B, CACNG8, VAV1, LOXHD1, CREB3L3, CELA3A, HLA-A, MSMO1, HLA-DMB, OAS3, SLC11A1, A2ML1, CYP2B6, KLK5, GABPB2, FNDC5, SFT2D2, RGS11, SPMAP1, PLEKHA2, TNC, VWA5B1, USHBP1, OTP, THSD4, NRG4, MT-ND6, CLEC10A, CCL28, SPAAR, FSIP2, CFAP46, MYO1F, ZC3H12D, ADGRE3, ANGPTL6, GBX1, CLDN7, ANXA9, C1QL1, INSRR, RAPSN, FTH1, GDF3, RARA, SCG5, ANO1, MILR1, PLAAT3, TCF23, ZBTB7A, FAM186A, PECAM1, TEKT1, TRPC3, SYNE3, ASIP, CCZ1, C16orf96, DYNLT5, NKX2-1, NR2E3, GSX1, KCNQ3, KASH5, RASGRP1, SHISA2, GJD2, TSPO, LHFPL5, CFAP77, AQP8, PCP4, TMPRSS12

Column: 41467_2019_11797_MOESM1_ESM.docx-4-Transcription_Factor
Caption: 30 to 49 in healthy (unaffected, indicated as HT) twins and from 53 to **1**  Supplementary Information
Genes (10): EGR1, RFX5, STAT3, SMAD4, AR, SOX2, NFE2L2, SUZ12, ZEB1, REST

Column: 41467_2019_11797_MOESM24_ESM.xlsx-DEGs_24_Hoffman_NPC-GeneSymbol
Caption: Supplementary Data 20
Genes (42): SLC24A3, FEZF2, LONRF3, OTX1, OLIG1, RNASE1, GABRA2, IRS4, GSX2, AGTR2, EMX2, TBR1, CYP4F22, ITGA2, PTGS1, LGI1, ADRB1, GRM8, LRRC3B, TAFA1, POU5F1B, CMKLR1, OLIG2, FOXG1, SP5, LHX9, ARX, PLPPR1, FZD8, PDGFRA, PCDHGA7, ALDH1A1, LHX2, OR8D1, PTPRT, PLEKHG3, NPY2R, PLCZ1, GRB14, HSPA2, BRINP2, RORB

Column: 41467_2019_11797_MOESM19_ESM.xlsx-DEGs_24_Hoffman_FBN-GeneSymbol
Caption: Supplementary Data 15
Genes (23): FOXG1, DMKN, CCKBR, HYAL4, MPPED1, CPQ, QPCT, GABRA4, LRRC3B, TBR1, FRZB, OTX1, HOXD11, HAPLN1, GDF3, CRH, PTH2R, SHISA3, LHX9, TUBB8B, SLC17A7, HTR2C, LEMD1

Column: 41467_2019_11797_MOESM34_ESM.xlsx-15_DEPs_maleSickTwin_vs_maleHea-GeneName
Caption: schizophrenia-associated proteins and enriched pathways than when sexes were pooled together (Supplementary Data 29, **30**)  Supplementary Data 30
Genes (227): BACH1, LDHA, CENPK, CSRP2, CRYAB, PIK3R1, WLS, UQCR11, ABHD6, PSD2, PODXL, UBE3C, SAT2, PLSCR3, SNAP23, KDM5A, QPRT, PAK1, PARN, MRPL54, SLC7A5, VMP1, YIF1B, SHF, FUBP1, MINK1, PYGO1, SIAE, KIF14, ZIC4, VPS39, VAT1L, NHERF1, CDCA3, LIN28A, RICTOR, SCD5, ITGA6, SLIT2, SYNGR4, EPHX2, H1-3, CENPT, ATP13A3, COMT, TPBG, CAST, HSD17B7, CBFB, APLP1, PGM5, RFTN1, SLC3A2, RELL1, ADA, MTHFD2, ABCB10, CTSE, EPS15L1, EHMT2, ACVR2B, TANC2, ZFYVE9, ILF3, PYGL, FMNL2, ARG2, NQO2, OTX2, ZNF618, CPVL, ATP6V0C, ZHX3, ABAT, HEBP1, OSBPL6, GAB1, SEC14L1, RABGAP1L, SEC23B, KMT2C, UBN1, CRADD, TMCC3, CD2AP, GJC1, COLGALT2, SLC5A3, MED4, PRTFDC1, ANXA6, SBF2, SLC16A1, CRTC3, DHRS7B, DVL3, LMBRD2, ALG8, FMN2, KPTN, CEP44, RGL1, PPIH, POTEJ, RNF126, PALLD, SMYD4, METAP2, SPA17, GPR50, CERS4, SCRN3, CCDC86, TBC1D22B, GSTT1, RHPN2, REEP3, MSN, SORCS2, STXBP4, AP4B1, MEMO1, ACAA2, BDH1, SLC30A1, UNC13B, MICOS13, GFM2, ZNF608, SLC75A1, ATP11C, RANBP3, SLC36A4, PTPRO, MRPL41, LPIN2, TMEM161A, TDP1, SMARCA4, SLC4A2, RBM47, PRCP, RING1, BAZ2B, EFS, MCM3AP, AGA, TRAPPC12, GPATCH4, PRNP, CTPS2, CCDC174, LRCH3, PCBP2, CD151, EMC6, RNF123, GJA1, MAPK8IP2, WNT8B, KNTC1, FAH, NADSYN1, AKAP10, PET117, CBARP, WDR33, L3HYPDH, ELF2, REEP6, TPP1, SLC41A3, OSTC, URGCP, MGST3, DGLUCY, MAP3K7, MRC2, ABLIM1, CACHD1, PTK7, ATP1A2, CHAF1B, ST3GAL2, PPP1R17, MGAT2, USP32, CRABP1, NUDT14, NCOA2, ARHGAP23, TATDN2, HNRNPR, LRATD2, LENG1, FTSJ1, CD44, USP11, ACSS3, TAF1, SEC14L2, LAGE3, VMA22, PRKD1, NME1, FAM120B, NQO1, NRP1, SDSL, ERAP1, MEX3B, CERS5, DIPK2A, FOXP4, RTN1, CALR3, SLC25A10, H6PD, PDLIM1, PCK2, SLC27A1, TRIP10, PNMA2, MRI1, PON2, ADGRB2, MACROD2

Column: 41467_2019_11797_MOESM7_ESM.xlsx-res23_withExpr_sig-Ensembl_ID
Caption: males and females (Fig. 2a, b, 1e, f, and Supplementary Data 8, 9, 12, **13**)  Supplementary Data 3
Genes (289): CELF4, LHX2, PCDHB15, KDM6A, FAT4, NDRG4, PBX1, ZNF257, KCNQ3, ANXA9, PTGIS, KCNG1, GRIN2D, LUZP2, RAMP1, RENBP, NAB1, BEST3, CPNE6, OLFM3, GRIA4, FSTL4, SNTG1, PRRT4, AGAP9, SLC6A1, CNTN6, SAXO6, KDM5D, DIO3, TFPI, ST6GAL2, GAD2, CREG2, INSM1, NPTX1, RIMBP2, CNTNAP4, DDX3Y, ADGRA1, NOVA1, PID1, KCNH3, TXNIP, CRABP1, ELAPOR2, RPP25, SVEP1, SNCB, CD83, EMILIN3, PCSK1, GAS7, FSIP2, NTM, CDH9, SOX1, TRIB2, BRINP1, DOK6, TENM4, USP9Y, GLYCTK, ZNF714, PLCXD3, SV2C, SLCO1C1, AMPH, CABP7, GAS2L3, PCDHB5, DIXDC1, TAFA2, TFAP2C, TRAF3, TNPO1, ARX, RALYL, CNTN4, PRKG2, NEURL1B, GRM4, ZFPM2, PPEF1, SORCS1, CABLES1, NTN1, ST8SIA4, TMSB4Y, NKX6-1, ADARB2, FTL, MST1, DCLK2, TSPO, AFF3, TRIM71, SPOCK2, ACLY, CDH23, PMP2, TSTD1, NEGR1, CCDC88A, SHISA4, CDH10, PTPRT, HECW1, DAB1, STK32A, SPIRE1, PEX5L, DLX2, SHOX2, FAM149A, SYT14, EN1, PPP1R16B, RIC3, SP9, VAX1, C11orf96, ITGA2, EFHD1, ZNF676, SST, HOMER3, NHLH2, ZFX, TCEAL7, UTY, CTTNBP2, SLC24A2, THSD7A, ISL1, MOXD1, RAB3IP, BRINP2, METRN, HECW2, NPIPA5, EFR3B, LDLRAD4, GPX7, HS3ST3B1, GTF2IRD2, NR4A3, MID1, CACNG5, CBLN1, RASL11B, GSX2, NKX2-1, GSX1, ETV1, PCDH10, DLL3, PRSS12, AKT3, LRRTM1, SH3GL2, BEX5, LHX6, DLG2, PDE2A, TMEM132C, TOX, DLX5, FAM124A, CHL1, EPHA7, PACSIN1, SCUBE2, NTNG1, EPB41L4A, POU3F2, TSPAN18, MYT1L, CXXC4, THSD4, TUBB1, BCL2, PTCH1, FOXO6, FGF13, CYRIA, PDZRN4, CDON, COL22A1, RUNX1T1, LMO1, B3GAT1, B3GALT5, CNRIP1, LUM, MFHAS1, SETD7, DCT, SIX3, MCC, EMX1, TH, RPS4Y1, SLC32A1, SLC6A15, CHST8, NRXN3, RGS11, DLX6, C22orf42, SOX4, COL6A3, CDHR1, CHGA, KIT, MYO5B, FAM222A, PPFIA4, ZNF354C, NXPH1, ADAMTS9, OLIG1, DLX1, IVNS1ABP, GOLGA6L10, SHISA6, SLC17A7, FAT3, FGF19, LRAT, MLIP, GAD1, LCLAT1, XYLT1, GOLGA7B, SLC27A3, KCNH7, SHISA3, HYCC1, TBX1, ASCL1, OLIG2, FGD3, GPR12, PRKG1, GRM2, EIF1AY, KCNF1, TBC1D3L, PDPR, MEIS1, SLC15A4, DRP2, RNF182, CACNA1E, SSTR2, QSER1, GRK5, SPINK5, NLGN4Y, NAALAD2, TMEM132B, SCGN, RAB3B, PCSK6, SOX8, CBX4, WNT7A, SEH1L, SMAD9, ZNF208, FRMD4B, SHD, LRRTM3, NELL2, LRRC55, ALPK1, ADAMTS19, PCDHGB4, FRMD3, POU3F4, B3GAT2, AFF2, IGSF21, STMN4, TFEC, ST8SIA5, ANKRD44, GRAMD1B

Column: 41467_2019_11797_MOESM7_ESM.xlsx-res23_withExpr_sig-HGNC_symbol
Caption: males and females (Fig. 2a, b, 1e, f, and Supplementary Data 8, 9, 12, **13**)  Supplementary Data 3
Genes (290): COL6A3, GRIA4, LMO1, MCC, PDPR, CBLN1, NTM, PRKG2, TAFA2, STK32A, ZNF257, POU3F4, PRKG1, TH, NKX6-1, SIX3, ZNF714, NKX2-1, THSD4, KDM5D, PMP2, CRABP1, CXXC4, GAS7, RGS11, DLX1, NR4A3, RENBP, HECW1, GPR12, PTCH1, PDZRN4, RASL11B, CDON, EPHA7, CNTN4, NAB1, SLC17A7, ST8SIA5, CDH10, MID1, DIO3, STMN4, SCUBE2, LRAT, EN1, SHISA6, GAD2, KCNH3, USP9Y, CNTN6, TRIB2, CHL1, DLX5, LRRTM1, METRN, LUM, SOX8, HECW2, RIC3, GLYCTK, ARX, DLG2, GSX2, CABLES1, LCLAT1, AGAP9, PID1, CD83, GRIN2D, SMAD9, PTPRT, OLIG2, DIXDC1, VAX1, DCLK2, PPP1R16B, KCNH7, FTL, BCL2, FAM149A, NPIPA5, ADAMTS9, TFPI, PCDHB15, SP9, CDHR1, GAS2L3, NEGR1, MST1, BEX5, PCDHGB4, SV2C, ALPK1, WNT7A, THSD7A, FGF13, C11orf96, SST, PACSIN1, PCDH10, NOVA1, ZFX, NLGN4Y, C22orf42, GRAMD1B, FSIP2, TUBB1, PCDHB5, DOK6, NDRG4, B3GAT1, ASCL1, TOX, KDM6A, LUZP2, DAB1, EFHD1, PDE2A, HOMER3, ETV1, FGF19, XYLT1, PPEF1, FSTL4, NRXN3, FAM222A, SPINK5, MEIS1, DLX2, SLC27A3, DCT, NPTX1, SEH1L, CCDC88A, TSPAN18, EIF1AY, DLL3, KIT, ZNF208, SLC32A1, IGSF21, TBX1, RAB3B, NTN1, SAXO6, SOX4, FAT4, LRRC55, EFR3B, SHISA3, SHD, SNTG1, FAT3, ZFPM2, CREG2, AFF2, ADARB2, ITGA2, CACNG5, SLC6A1, ADAMTS19, LHX2, LDLRAD4, GAD1, EPB41L4A, OLIG1, DLX6, CYRIA, AKT3, B3GALT5, RUNX1T1, DDX3Y, GOLGA6L10, CPNE6, IVNS1ABP, TENM4, SPIRE1, EMX1, PCSK1, PPFIA4, RPS4Y1, BRINP1, AMPH, TMEM132B, MYO5B, PLCXD3, TSTD1, FRMD4B, LHX6, TRAF3, NELL2, MYT1L, AFF3, CDH9, TMEM132C, ANXA9, ZNF676, SLCO1C1, SETD7, KCNQ3, GOLGA7B, BRINP2, TMSB4Y, SLC15A4, PRSS12, SLC6A15, ADGRA1, CACNA1E, TFEC, TBC1D3L, RPP25, GSX1, FOXO6, TXNIP, CHN2, SH3GL2, CHGA, MFHAS1, B3GAT2, RALYL, SYT14, SHOX2, CDH23, HS3ST3B1, TRIM71, ST6GAL2, SSTR2, ISL1, PBX1, TSPO, OLFM3, GRK5, LRRTM3, KCNF1, SVEP1, EMILIN3, RIMBP2, CNRIP1, CNTNAP4, FAM124A, GTF2IRD2, SHISA4, UTY, CELF4, MLIP, POU3F2, CBX4, SOX1, KCNG1, GPX7, HYCC1, TNPO1, FGD3, RAB3IP, NEURL1B, SLC24A2, TFAP2C, PRRT4, MOXD1, SNCB, PCSK6, GRM2, DRP2, PTGIS, GRM4, INSM1, PEX5L, CTTNBP2, ANKRD44, CABP7, NXPH1, RAMP1, SPOCK2, BEST3, COL22A1, ST8SIA4, NTNG1, RNF182, QSER1, FRMD3, NAALAD2, ZNF354C, ACLY, SORCS1, SCGN, CHST8, NHLH2, ELAPOR2, TCEAL7
